Paper: PMC6668411
Source: Rummagene, which extracts columns of genes from supplementary tables. Genes are given as human symbols even where the study used another organism, and not in the table's order.

Column: 41598_2019_47553_MOESM3_ESM.xls-263-gene_signature-Unnamed_2
Caption: 263 gene signature
Genes (232): RBMX PIP5K1A TMEM200A SKIC3 SLC12A7 CHD6 ST8SIA2 TMEM201 STRIP2 SEMA3B FBXO34 MYPN AMER2 LIM2 GNA14 SELPLG CAMK1G PDE4B NUCB2 ZNF676 CX3CL1 MB21D2 CALB2 DST LRRC8C FAR1 OR2W3 NEK1 WDR19 APOL6 PRKACA OR10H3 EXOC4 TNPO1 LIG3 CFAP69 INSL4 RNF183 TXNIP ZFR2 RAB29 IFIT2 SOWAHA UBQLN1 DDX50 GNAZ SCNN1A FNIP1 SPINK4 TMEM266 SAMD9 EDRF1 CPE PALMD KRTAP2-3 PAQR3 ART5 NTN5 SARDH HMGCS2 PRDM15 SF3B4 OSMR CLASP2 ADD1 IGLL1 ACTR2 ACR SYNPO2 TFF2 MYO7B ZDHHC11 CCDC138 FBXL17 NOL4L ANKRD36B GIMAP2 HIPK3 ZNF507 PNPLA7 NFYC ZNF638 PRKDC HHIPL2 SNED1 CSF1 RHO OR51B5 SUGT1 IGDCC4 CARD9 CFP PSMB9 EPSTI1 CNTRL EDN1 GPR37L1 FRYL ERAP1 CHD2 MUC6 TECPR2 SLC6A19 AHRR MMP19 DNHD1 F7 MAST1 FAM90A1 CHM PRR5L CLEC18B TGFBI C1orf116 XRN1 DEPDC5 ACTA1 HMGB4 DCBLD1 ARHGEF15 CEP126 TMEM204 SCX PCDH1 TRPV1 SCARA5 GSTCD TNFRSF25 CALHM5 VCF2 KDM1B PALM2AKAP2 AMMECR1 EHF SSTR4 PTPRB PRDM6 ZDHHC1 ZNF429 KYNU EXOC6 PLB1 SLAMF7 NR4A2 FAM9B SCAND3 CSGALNACT1 TFF1 PAX4 RBM23 SREK1IP1 NLN TCF15 HIF3A PLK4 PIK3R1 DNAH12 MMS22L PLAAT5 SCD DHTKD1 QKI NR3C1 SFRP1 C2orf92 SCGN VPS50 PPP3R1 SLA RASD1 PTCH1 PAQR6 HK3 FBXO32 DIAPH3 DIS3 YPEL4 CLIP3 SPACA6 PLK5 TBX15 AGRP CEP43 ZNF367 BICRA ZNF687 FAM241A ACSBG2 LBH OR8D2 BMPR1A ELAVL1 SAMD9L PLIN4 KLHL34 PDE8B IQCH P4HA3 MUC5AC SKA1 GAD1 MIA2 ADAM8 CFAP70 CYP3A5 RRN3 SLC5A4 LAPTM5 CEMIP ZFYVE16 EXOC5 PRR11 PDE6A HOXB3 ITPKB HYCC1 NSD2 USP48 CCP110 MMP16 BAG5 ARL14 PES1 DLGAP4 TSPYL2 MRPS27 ANKRD29 DTNB PKD1L2 CFAP141 EFNA5 SLC71A1

Column: 41598_2019_47553_MOESM2_ESM.xls-51-gene_signature-Unnamed_2
Caption: 51 gene signature
Genes (48): OR2W3 PLAAT5 ANKRD36B OR8D2 BICRA ARHGEF15 EPSTI1 TMEM201 SARDH PNPLA7 CALB2 SLC6A19 CHD2 ART5 GAD1 SSTR4 SPINK4 GPR37L1 ACSBG2 AMER2 PIP5K1A STRIP2 OR10H3 DLGAP4 IQCH F7 MMP16 ST8SIA2 ITPKB NOL4L CHD6 RHO KLHL34 APOL6 RASD1 NR3C1 HMGB4 ACR PALM2AKAP2 CFAP141 CCDC138 GNA14 NSD2 ZNF367 TCF15 PRR11 SLA PPP3R1
